Paper: PMC7498822
Gene lists read by software from the paper's tables and supplementary files (Rummagene). Names were converted to human gene symbols, whatever the organism studied; row order is not kept.

Column: fmicb-11-517461.nxml--Host_factorsa
Caption: numerous PTMs have been identified in recent years as being instrumental during this process (**Table 1**)  Roles of post-translational modifications during the influenza A virus life cycle/AktEpsin 1NEDD4ItchHDAC6HDAC6/8HDAC1TRIM14GCN5PCAFPKCαCDC25BTRIM41TRIM22USP11CNOT4PKM2CDK, ERKPDPK1HDM2AIMP2
Genes (14): AIMP2 CDC25B CNOT4 HDAC1 HDAC6 KAT2A KAT2B NEDD4 PDPK1 PKM TRIM14 TRIM22 TRIM41 USP11
